Gene lists read by software from the paper's tables and supplementary files (Rummagene). Names were converted to human gene symbols, whatever the organism studied; row order is not kept.

Genes (1471): TRPC3, SIX2, ADAM10, CARMIL2, RBM14, C10orf90, PPM1K, TOMM20, MRPS30, DSN1, NT5C1B, PIK3CB, DPF3, BCL6, SPAST, PDS5A, SLC38A3, STMN2, HSP90AB1, SOX10, PRSS16, IGFBP3, SNRPF, PLA1A, TRIAP1, IMPDH1, ADRB2, TFAP2B, AARS1, KCNE2, CRP, TXNRD1, HORMAD2, CAV2, TNNT1, SRC, INPP5E, TRPM2, FAS, SYTL1, MRPL23, KITLG, SGIP1, RNASET2, CHTF18, NKX3-1, CDH17, GM2A, RAB11A, ITGB3BP, SLC1A4, TNK1, TP53, PDXDC1, MRE11, NCF1, NHERF4, TOMM7, COL4A3, AIMP1, CASP8, RBMX, PSEN1, CDK5R1, PSMD5, VAPA, SLC38A10, GPRIN1, PCSK6, NOX4, MAPK8, GLUD1, UNC79, AIF1L, GLRX2, MID1IP1, P2RX7, CD44, PSMA8, HK2, LIPN, ABI1, CCL16, MTNR1B, RHOA, BLK, SYT10, IL36R, YES1, PARK7, MYH14, TACR3, TSPY8, MCHR1, HSPA4L, ATF1, CASP2, CCNE1, SHISA8, RIPOR2, RNF180, ANO5, ACSL1, SLC12A5, APEX1, ULBP1, MRPL20, UCMA, PIK3R5, RPL39, ASIC1, RBPJ, NANOG, OPRK1, NME1, VTCN1, TRAF2, RPE65, RAB3B, FGF12, DACT1, PLA2G3, THBS1, AP3B2, RHBDF1, OR5T1, PRELP, PLA2G4A, HAND1, CD46, ADRA1A, CXADR, ERBIN, BDKRB2, INSIG1, SNRPD1, DDX18, SLC12A8, SLC30A8, FABP5, ENO1, PAFAH1B1, ZC3H11A, MAPT, TACR1, SOCS3, RC3H1, RPAIN, CXCR3, H3C4, SIRT4, OR51I2, FOXD3, GYS1, WDR75, PTCH1, OXT, ENTPD5, RRAGD, KIF3B, CLU, AKT2, PTPN2, ZAP70, YWHAG, CREB3L4, CHRNA1, KCNQ3, CD58, FKBP4, NOS1, KRT222, ELANE, PSMC1, MUC13, GNAI2, TRMT6, MYBPC1, ANAPC11, PLA2G1B, NEU4, SPINT1, CDK1, PDK4, MAP2K1, RPS10, HSPA1A, NGF, MX2, IL6, MYO7A, PDPK1, ARHGAP4, PSMA3, SYNGAP1, SSH2, NUS1, TRIP10, PSMB4, RGN, DERL2, C1QTNF1, GCK, GRM7, PLCD3, CCT8, TRIM71, RPL38, NAALAD2, HOXD11, NDE1, PGAP1, RAB3C, TSGA13, DLG5, ANGPT1, GBA1, CD300A, ENPEP, PENK, NTF3, WWTR1, CDY1, FMR1, CNOT10, ATP6V0A2, GPR149, RPL27, IFNA21, ZWILCH, NUP98, ARHGAP44, STAB1, ITGA2B, PNP, ZNF354A, AAMDC, NUP62, LBR, MMP8, FKTN, HEATR1, SYCP2, TNF, MYH7, FBXO22, SLC5A5, HMX3, CDC42EP1, ERBB2, ACTC1, CEBPB, CCND1, PNKP, PPP1CA, SLC2A8, PLA2G4F, SPAG16, TOP1, NCOR1, NDEL1, EYA3, AVPR2, ECT2, ZNF281, TRPM4, RAMP1, SOX4, MEF2D, RORC, KCTD19, HHEX, TOMM40L, PRAMEF5, CDH18, SNAI1, MKS1, AHNAK, OR2M4, BCL11A, LDHAL6A, PNPLA8, PTK2, GPX1, HTR2B, TGFA, MPZL2, COL7A1, KCNQ1, PHACTR4, VPS11, DDX25, SRGAP1, CCT2, ARHGEF10, GRM5, SUV39H1, RPS27A, CD59, HMBS, LEF1, PLCL2, ATF3, RPL36, MIDN, SLC29A1, SORD, MLH3, ZW10, UBASH3B, FKBP1A, VIL1, IFNAR2, MTHFD1L, TRRAP, NR4A2, TFB2M, TDG, PLEKHF1, WIPF3, ANKFY1, LPAR4, PYCARD, BAHCC1, INO80E, TAF6, ZNF580, DNAJB2, DNMT1, SOD1, CLCN1, CCT4, ZRANB3, PPP1R8, TBCE, LMO4, CHRNB1, SEC31A, SCARB1, SMAD7, RAD50, RPS26, IL17RB, NEK2, U2AF2, CDC25A, CATSPERB, FGF9, EPYC, STX1A, PHAX, C2, RPS27L, CDK2, UCN, YWHAE, TBC1D3H, RHBDD3, PCK1, ORC5, GCG, AP1S3, ENTPD3, ATM, EGLN3, IFNA7, SOAT1, YWHAZ, BCAR1, EFEMP1, KMT5B, VPS33A, PSMD6, FGD1, DDAH2, SRD5A2, AK9, RBBP7, COQ3, NEUROD1, SEMA7A, CYP1B1, SLC19A1, BAG5, ATXN3, TH, MITF, PAXIP1, CACNA1F, CCM2, SCGB3A2, MEN1, AP2M1, SPOCK1, ABHD12, H4C1, IFNA2, RANGAP1, BGLAP, CYP4F8, MCRS1, H4C2, KEL, SYT1, S100A9, DAPK1, WDR19, YTHDC1, NAE1, ACTB, PIK3R1, PSMA4, SDCBP, SLC35G1, FGF18, STK4, FPR2, CDK5RAP3, PTK2B, HLA-DMA, RAD23A, CD2AP, TRIM5, NONO, SCIN, SIRT6, TMED2, CABP1, DCLK1, TSG101, ADORA2B, C3AR1, PLCG2, HTR2A, RHCG, ETS1, RPA3, RPL4, CLDN18, H3-5, RPS3, MMAB, ERP29, AKR1C2, WFS1, APOBEC1, HCRTR1, PPP5C, CD8A, EPB41L3, CENPT, H3C10, OR1M1, CLTRN, MRPL55, RIPK3, ALDH3B1, SLC6A4, FZD9, H4C5, FFAR2, UIMC1, HLTF, IFNAR1, OR10G7, IL1R1, C8A, FOXP3, NDFIP1, IGHMBP2, INHBB, VDAC1, AKAP5, CFL1, ADRM1, CLEC5A, USP17L2, ABCA1, SFRP2, LANCL1, PRELID1, SLC9A4, TFRC, CSNK2A2, GJA5, PCDHB1, RNF4, DBN1, DUOX2, KIF4B, SLC44A2, MC5R, TPK1, FBXO9, MRAP, DTYMK, MSN, UBA1, UQCRB, GALK1, MAGI2, BAX, MAP2K3, KAT7, RPS15A, LMOD2, SNIP1, CD86, RNF126, CNTF, MAPKAP1, NELFE, OR2H2, COL4A1, CD28, ABCA12, DENND1B, TBX21, GABRG2, TLR9, NCAPD2, MED21, CRHR2, GJA4, CHD5, RGS11, STX4, H3C3, PLXND1, KCNK16, CSNK2B, EGFR, SRSF5, TAOK2, ARRB1, SCAP, DUSP7, RHOQ, IL23R, PDE3B, CEACAM1, ATP6V1A, GSTO1, UBE2N, TDP1, HLA-DQB2, MYOG, SEC24D, TTR, RPS23, RPS6KB2, HLA-A, POT1, HSD11B2, DHPS, IFNA5, TIMM9, SPPL3, DHRS9, ITGAV, SLC26A3, IL6R, GCM1, FZD4, SEC23IP, AP2S1, RADIL, PUF60, ERAL1, TLR3, STK38, PDCL3, OR6C4, SERPINB2, PSMD12, NDUFC2-KCTD14, IL10, DLGAP2, TSC2, PSMA5, ADAMTS4, MTR, TRERF1, PPT1, PRKCQ, XRCC6, DRD2, LHX9, SLC17A2, ATP6V1G1, CDC14A, AIPL1, AQP9, MEF2C, TMIE, NFKBID, NUGGC, SRI, CYP2A6, PXT1, PHKA2, IFNG, AREG, WIPF2, GCGR, ITPR1, DOCK7, SH3KBP1, SCAI, FRG1, RAC1, GHR, COX18, HOXA3, SRRM1, PMCH, G3BP2, DDX41, PEA15, KCNK3, NFKBIA, MTA1, WDR81, NDUFA10, STRAP, CSNK2A1, BMP2, BAD, STOM, RPTOR, INTS7, TNFRSF4, POLR2E, VEGFA, JKAMP, ST8SIA2, NDUFB3, PLXNB2, IRS2, CDKN1A, KIF23, POFUT4, BDH2, MYOT, IFNA16, PRKD1, MSH6, LYZL1, GALNT1, SLC4A5, CXCL11, KLHL40, SAXO6, GGTLC3, SGF29, CALB1, NT5E, NNT, RERE, DCAF1, SUN2, UCHL1, CLSTN3, CENPV, RHOG, CSF3, CD163, CASP9, CLEC11A, CSF2, PRDM1, NOS3, OGN, UBE2G2, COL8A2, SLC25A23, HPN, NRG2, NOAZFP, AGO1, IVD, COL11A2, KBTBD11, NLGN3, TULP1, TRDN, CPLX2, PTPRO, KCNMB2, SLC5A6, PLCB1, ATP1A3, AGT, SECTM1, NR4A3, NALCN, LIF, ARK2C, POLQ, FGFR1, GNRH1, GNB2, LLGL2, PFKFB1, HDAC1, IL16, IRX3, PSMB6, TLL2, B3GNT3, ABL1, RAB38, OAZ2, ZNF639, GALNT9, PCSK1N, NOP58, GPR4, LRRTM3, CREB1, PTPRN2, ARHGAP19, CPSF4, MEOX2, ATP5IF1, DPM1, LHX2, RNASE12, PCDHB4, DVL1, NME2, BCAN, OSTM1, GPR17, RDH8, PKIA, CA7, CDK5, SERINC3, MMD, HLA-DQA1, RPL13, RNF41, FASLG, CYCS, SLC25A14, BBS2, PLS3, MTPN, RASGRF1, B4GALT1, OR8H2, NLRP6, PLEKHH2, ENPP6, ACTR3, HACD3, PDE1C, PARVG, PRCD, KCNC2, BRAP, SUPT6H, HELB, RPL23A, HOXA5, SYNE1, TNFRSF10B, CALR, RSPH1, TRIM62, CHCHD3, PSMA1, CDC27, EIF2AK4, TARDBP, VCAM1, CNOT6, TCF3, INPP5K, HECTD4, STK39, G3BP1, CAMSAP3, TTC9C, HTR5A, CHMP4B, DAG1, SRGN, DUSP1, TLR10, TDRD1, EP300, OMD, SRSF1, OXCT1, UGGT1, MANBA, STXBP2, ADGRL3, AMN, UBE2B, TYRP1, MARF1, GAP43, ADAMTS7, TRIM38, KCNA5, AMOT, MDFI, CAMSAP2, ALOX5, AHI1, NPHP3, NUSAP1, EXOC4, OR9Q1, MCU, EHMT1, ULK4, MT1A, TGFB2, SERPINE1, DRD4, SLCO2B1, FOXH1, TLE1, APOH, FGFRL1, TMSB4X, RIMS1, CALCR, CCN6, STX11, MYH11, FOXP2, NEFM, PRKCD, FGFR3, RAF1, HFE, SLC1A2, TRIB1, LIMD1, RARB, DRD1, IDO2, CCM2L, HIBCH, MID2, TUT1, ANO2, GAS6, REG3G, CLCNKA, RABEP2, TDO2, FAH, CDC42, AQP1, ARPC1A, DNAJC3, UGT2B4, TSEN34, IFITM3, CAMK2A, LCE1D, BCL2A1, FOXN3, SKOR2, AXIN2, OSM, RALGDS, PNCK, RASSF5, VCAN, FHIP1B, RPSA, ACE2, OTUD3, ITGA8, SLC17A8, ACKR3, DCSTAMP, KRT14, CHSY1, PSMD13, PDGFA, PIGP, TRIL, PKD1, BLOC1S4, NHS, COQ7, TMEM161A, NPTN, SOX9, IL26, HTR1D, SLC27A4, USP8, CAPN2, RDH16, NUP43, CADPS2, ESR2, ANXA1, KLF2, TOPORS, CCR9, IKBKG, MARK2, LILRB2, SPAG9, ICAM4, PACS2, RYR2, PAM, OR5I1, NUP210, KIF4A, H3C6, FOXRED1, GRIN2B, ZBTB17, POLG2, CPB2, MAPK9, TUBGCP2, LGALS9, RBM25, GLS, POU3F4, LPIN2, VLDLR, SENP2, ING2, BMP7, OCRL, MFN2, ADCY2, SYTL5, KCNAB2, JUND, TDRD12, WIPF1, EXPH5, HPSE2, TCF12, CLN8, ST3GAL2, SMG7, RELA, DUS2, ITGB2, PAX6, MET, SNPH, MRPS17, TAF13, H1-1, RANBP1, IL22RA1, CNR1, PLSCR1, TRPV4, NUMB, SLC20A1, NSMCE2, TNFAIP3, SMARCD3, FYN, OLFM1, TNFRSF8, PICK1, HEY1, TICAM2, GSK3B, KCNJ10, TNC, MRPS24, PCNT, ITGAX, CNGB1, DYNLL2, RPS6KA5, OR56A1, MUCL1, USP10, ITGA1, UBE2W, ASPM, RPL37, EYA1, H2AC4, MAPKAPK2, RTN4, TUBG1, DHX8, TGFBR2, HS6ST1, IL1A, HOXA11, INS, BCL2L12, USP6NL, CD14, ZNF513, SENP1, MCCC2, WNK1, CARD11, CD74, TBC1D10A, SLC26A4, MGARP, FADD, ERCC6L, PDGFD, ADH4, REST, RHOF, LRRC17, DGAT2, HDAC4, PHLPP2, POLR3K, SLC5A12, IL1B, ACAA2, SLC9B1, PRR9, SYT3, HS3ST3B1, OLFM4, BCL10, ZDHHC6, TRIP12, MUSK, GRIN1, OPN5, IL23A, HCN4, CHRNA4, RPL41, CKMT2, ENPP4, PRKCB, PLA2G4E, POLDIP3, TRPV2, TFAP2C, ADCYAP1, DNER, CCDC66, HDAC8, SLC22A23, HAUS4, AGPS, NUPR1, SHANK3, ELL, RAG1, UBC, INPP5B, TRIM67, CCS, ARSG, LGALS1, ANG, FGF23, NODAL, HADHA, GDF7, HEXIM2, B2M, GTSE1, NUP205, COX7B2, SOHLH1, VEGFB, TRAF6, ST8SIA4, CCNF, SREBF1, NPY1R, PAK2, SNCB, TECPR1, STARD9, TGFBR1, EDN3, RELB, BMP6, POLR2G, LMNA, STAT5B, IKBKB, SEH1L, MST1R, C1QBP, APOC2, GATA1, BGN, MPG, NR1I3, PPP3CA, WNT3, IFNA8, FIGN, WT1, SLC44A4, CETN1, BASP1, GLRB, HACL1, FN1, PARP1, TUBGCP6, CYP2A13, ALOX12, SERPING1, SLC9A5, HYAL2, VAV3, SPARC, SARM1, SOX17, ZP3, MDFIC, KIF16B, KCNG2, SCPEP1, MAPK3, GATA3, HDAC11, VAMP4, EXOSC1, RARA, PBK, FERD3L, DVL2, FOXA2, OLIG1, RUVBL2, FCRLB, DNPH1, NTRK3, P2RX1, MAP4K1, FGF7, MAP9, HDAC2, KAT5, DLG1, PRKCG, PLA2G2D, APLN, CD6, MED31, AHR, HCLS1, AWAT1, VRK1, INHBA, ATP7B, HSPD1, HMGB1, GBF1, EGR3, PIH1D1, NEDD8, AP2A1, ETFBKMT, BMPR1A, GLI3, SLC38A5, GSTP1, GABRD, CYP1A1, LDHA, RASA1, NHERF1, MDGA2, PLAU, MME, KCNJ4, ATP2B1, IQGAP2, SSR3, GOLGA2, BMAL1, CTDP1, EPB41L5, ARHGEF3, ACLY, IPO4, ENTPD8, NDUFA5, TSPO, GNAS, SEC16B, ITCH, RAD21, MASP2, EXOSC9, CP, CYP7B1, SLC9A7, TTYH3, WNK2, SQSTM1, GSN, ABCG8, P2RY12, TNIP2, SIX3, CHPF, BCL2, VDAC2, CYP1A2, SFRP1, MECP2, XRCC3, NCOA6, KLC2, RNF141, H3C7, CYBA, PML, CD40LG, POLR2A, TUBGCP4, TRIM28, HACE1, KCNJ15, PLEKHG6, TIAM2, MAP3K13, SPRY1, AEN, EPOR, NPPA, TRMT44, SEMA6A, BCAP31, RPL28, IFNK, TSPYL5, MAML1, SCN4B, PDGFB, COL4A5, ATP2B4, PLK2, RFTN2, LCK, COMT, IRX1, FGFR4, ITGB5, ENG, SRD5A1, MYOC, RPS15, ABCD2, ATP5PB, FGG, IFNA6, ITGA5, CPQ, THY1, CACNA1C, KLF4, SPHK1, FGF10, RBL1, SLC25A28, PRAMEF25, RLIM, RBP5, GREM1, RBX1, IL1R2, MAPK8IP2, CLDN1, TLR4, HK1, SLC26A2, PRPSAP1, GRIA1, CASP1, UBE2J1, PTPRS, GAS1, CCKAR, POU3F1, AKR1C3, CHST1, KISS1, CD3E, SMAD3, MYH13, PCBP4, CCNL1, IL24, RASA3, ELAPOR1, SCN3B, CSK, APOE, CYTH3, KNDC1, PDCD6IP, SELE, FOXN1, PPARGC1B, H1-2, CTBS, RPA1, ROR2, STX17, PLAGL1, CYP26B1, PCM1, TENM2, ALDH1A2, BCS1L, LACRT, FREM2, PEX3, CNOT6L, STAG2, SUPT16H, CMTR2, HBQ1, ASCL2, TRAF4, GALNTL5, GNAI3, ATP1B1, ZC3HAV1, MBD1, HBA1, CCL3L1, PSMB7, DSCAM, TIMM10, ESRRA, BCR, RFWD3, TF, S100A12, RHOD, CBX3, NMUR1, SNAP23, XBP1, PHETA1, CAMK2D, ALG5, STXBP5, RBCK1, MAP2K4, ENDOG, SLC16A8, PRKCA, ANK2, SCAMP5, KCNAB3, CPEB4, SCP2, SEMA4C, ALAD, KCNH7, MKI67, ME1, MMD2, PRKCE, KCNMB4, HKDC1, SLC6A20, PDGFRB, USP47, ACE, SHOX2, EPHA4, OAZ1, FLOT1, GORASP1, CLEC4M, MSH5, FBXO45, PIK3R3, KIF2B, RIPK2, NRIP1, GADL1, PDGFRA, PRKAR2B, FGFBP1, TMEM178A, NKX6-1, RTN4RL1, GLI2, PRKD2, ADAM9, TESC, DFFB, SOS1, ELOC, PDHA2, BNIP2, SWAP70, CERK, ZKSCAN5, KCNE3, ARHGEF7, CEBPG, CYBRD1, NPPC, GBP1, KIAA0319, PRKG2, EIF4A1, APOC3, IFT52, ILK, KRT28, ELOVL4, SYF2, HERPUD1, SLC2A7, P2RX3, RELN, PARP3, TERT, USP12, ABCA6, SPR, RO60, PPP1R3C, NCK2, ATP11C, AURKA, ESR1, LAMC3, CNOT3, HLCS, TUBB, WNT2, EVA1B, GATA2, IL36RN, FCER1G, SEMA4F, STEAP1, COG8, HES1, RAB10, GSC, ATL3, KCNE1, ACTR2, TINF2, DTNA, AP3M2, PLK3, TLR5, NCOA3, EID2
Column: pone.0200003.s006.txt--Unnamed_92

Genes (1472): GHRHR, TAS2R4, H3C6, PLA2G4B, CD19, LHX3, PRSS37, PLEKHA7, APOE, HTT, FGF12, RACGAP1, KCNQ4, SSTR4, HTR1E, HLA-DPB1, CENPK, ONECUT1, SLIT2, SGSM3, SLC9A9, SNCB, HSD17B12, VTCN1, NLGN1, HNF4A, MAP3K7, FBLIM1, PITX1, OR1I1, KDM1A, SUPV3L1, PLA2G5, HLA-DQA2, LRIG1, NLGN2, LGR4, IL6ST, SMNDC1, NR5A2, SPP2, COL19A1, FMO1, EXOSC5, NSMCE4A, EP300, ENG, NGDN, FAF2, ZC3H12A, CRNKL1, PELI1, FOXH1, CDK4, CDC16, COA3, TAF6L, F2RL3, GLI3, TNFSF15, TERF2IP, IKBKE, CC2D2A, PRAME, MST1R, GRIN1, FGF23, ITPR1, FBN2, CPN1, CTNNB1, UBE2K, ITGB1, ACR, TNF, SLC25A26, COL17A1, LMO2, PAFAH1B2, SPACA1, NRG1, DNM2, RPS27A, VAMP8, PSMA5, KAT2B, STT3B, EXOC4, SSX2IP, GMDS, INHBB, SORL1, ATF6, RPL37A, NUP54, SGSM2, SYNJ2, NBN, LCP2, SCFD1, PHYKPL, CACNA1C, PRRX1, NNMT, EPG5, ID3, TOR1A, GRIA1, TH, NFASC, SUN2, PPP2CB, RPS3A, IFITM2, PYCR2, MAN2A1, CHST2, FLRT2, CNGA2, ABCA9, CASP8, PPP2R1A, PRKACB, ARHGAP44, GPD1L, UQCRC1, MARCKS, RGL1, CCL3, COX7A1, SSH1, KCNK1, IGF1, DMGDH, PRAMEF7, SH3GL2, OR8U1, AGL, TTN, LAMC3, SQSTM1, MTPN, USP47, POFUT2, MIA3, PLN, CSF1R, CCL21, PLD2, BAMBI, ANGPTL4, PHF19, PRKCE, ATF2, MAP2K5, ST8SIA3, MUC1, CDKN2A, HEY2, HSD11B2, PRM2, PDGFRB, GRIN2C, ADORA1, PLCE1, MYH6, SERPING1, PMAIP1, PSMA4, ADAMTS19, ANAPC11, VASN, KPNA6, HECTD1, TBXAS1, MAPK7, GET4, PAK3, KPNA1, CD40, STX7, HK3, ST3GAL1, APPL1, BMP4, RAB12, INPP5E, PPP2CA, CCL28, IRF8, PIBF1, TP53, TLR2, CALCA, SLC9A4, CGAS, FXN, DNAJB2, BOD1L2, MYLK2, THOC7, CNGA4, IDO1, C1S, MAPK9, WNT6, CPSF7, PAX5, BOD1L1, NPY5R, IRS2, KCNJ16, LIPA, ALDH3B2, ANO6, CDC42EP5, MYRF, CARM1, PSMB5, TXN, DCT, TBCD, DCAKD, HMGB1, MVK, TXLNA, TBX2, CBR1, APEX1, BAG5, NGFR, TNIP3, UGT2A1, NCOA3, MYL7, RPL38, NEFL, SPAG6, BCL2L11, PIK3R4, TRIP6, LEF1, CTR9, KCNH1, ITGB1BP2, PORCN, RGS16, SEMA7A, BMPR2, AMIGO3, INSIG1, EIF2AK4, WDR75, RIPK2, ALAS1, RACK1, ANAPC15, RAB1A, SLC3A2, SLC26A2, PSMD12, NBPF3, CDAN1, PTPRZ1, CALCRL, TBX5, SH3GLB1, DSCAML1, DDX28, CEBPB, HLA-DRB4, TRIM21, OLFM1, TLE6, TGFBR3, SYT6, NSF, SASH3, IFT122, CHRNA9, AURKA, CAV3, CPSF6, DUSP5, CYP2J2, NRL, TMEM165, EXOSC7, WDR36, NDUFB5, FOXP2, FPR3, CSGALNACT2, LUC7L2, INSR, ITGA6, ITM2C, SYT17, SLC13A4, BCL2L13, RGS9, FGF10, TUBGCP4, SLC6A8, SIN3A, LRRK1, POLE2, NR1D1, PTGER4, NUP85, MAP2K7, RDH10, SPTA1, RAP1B, IST1, MAPRE3, ATM, SRL, SOX9, TMPRSS6, OR51E2, TOPORS, ACP3, ALDH1A2, FFAR4, DNAJC6, CD14, CHL1, ARL6IP5, RABEP1, SGSM1, HMGCS1, MYH4, EIF2D, MED18, LTF, PHKG2, ASB2, WNT3, CASP14, INTU, LAMA5, ASPH, PSMB7, FRK, LRRC46, DERL3, GH1, RAB22A, PARK7, ATP13A4, TGFBR2, NRXN1, DBNDD2, IRF3, TMEM175, PYCARD, PDGFA, SLC27A1, PIK3CG, SMARCA2, BCL9, ITGB1BP1, DTYMK, IFNA6, IRAG2, SPIDR, NPR1, PFKFB1, POR, ARRB1, TYRP1, CORO1B, RCVRN, UBA52, PRDX1, RUBCN, CCSAP, MTRF1, UCN3, RNF6, IKBKB, NDUFAB1, RAE1, STX3, WNT4, IL13, TLR4, PSMA7, PATZ1, S100A14, ACRBP, KPNA3, ABL1, MAPK8, GCNT2, TULP3, NRXN2, WDR5, CELF4, CLGN, CXCL11, FBF1, SERPINF1, ELF4, PRDM15, NAP1L4, GPM6B, RNF115, DDX21, SCN2A, ARSG, MTIF3, RGS19, ZBTB17, BBS4, POLR2H, FOXF2, LEP, WWTR1, PIGZ, MRPS33, FOXO1, PIK3C2A, TSPY3, PSMD7, VLDLR, ODC1, DYNC1LI1, TAL1, HDC, S100A7, HOXA11, TRPC1, BMP6, RTN4R, PLA2G1B, RPS11, APOBEC3G, TNFSF11, HDAC2, SCN4B, SRSF1, CTH, AIMP1, NELFCD, PTN, DDO, HCN3, AIMP2, CYLD, SLAMF1, TAS2R14, AGXT, HUS1, KLK7, NDUFA9, FOXD1, ITGB4, NDUFA13, ZP3, SLC17A8, ICAM1, DNER, CDH7, FLRT3, LPL, GDPD5, CASP1, YARS2, G6PD, P2RY1, AKAP5, SNAI2, SLC36A2, SCO1, GRB2, MAP3K4, BCL2L1, KCNA10, TMEM33, SLC26A11, CCL24, WNT3A, SLC7A9, ERLEC1, ZEB2, SNRPD2, SLC38A6, FGF2, PASK, DAGLA, SPINK2, SYNJ1, RPL36A, KIF2A, PLA2R1, MAK, DUSP16, SYT1, GCM1, CDC6, ITFG2, PPM1F, NFKBIE, ABCC8, SEC11C, KRT81, CD47, PRKD2, GCAT, CBFA2T3, CADM1, RAB13, EIF2AK3, MEN1, SEMA3B, HTR1B, CCNB1, GAL3ST1, WWP1, GALNT11, USP44, CDH11, STAT3, PRDM9, SOCS4, INPP5J, THY1, MAPK1, SLC6A3, CD180, PPIA, CLCN4, LILRB2, MRGPRE, SF3A3, SLC4A7, CNTN2, RAB4A, SNX2, GNRH1, ACIN1, HPGD, EGR2, ASCL5, H3C11, PSEN1, SELL, SFRP2, EOGT, SMARCD2, ISG20, PRKCB, CDK2AP1, RAB7B, SLC9B1, CATSPER4, TRPC7, BTAF1, NUP42, GUCA1B, RFX2, BMPER, NAAA, ERAP1, MDFIC, INHBA, MCRS1, GNRH2, ATP5MC1, GABRB1, TAOK2, CYP1B1, NR2E1, WRN, RECQL, CDK9, DNAJC19, CSAD, TNK1, MDM2, WDR3, MRRF, PSMD13, PENK, EMP2, PDE6H, H2BC21, STXBP5L, ANXA1, TCF3, GABBR1, NDUFB11, DHODH, P2RX4, CLEC3B, ARF4, SLA2, SH2D1B, RAB3GAP1, APBB1, N4BP1, DLG1, SORD, IFNB1, TENT2, CRIM1, GIT2, HYAL2, TJP2, WNT8B, TSC1, RIMS1, CACNG1, CLSTN1, MAPK14, USP17L8, PAX1, BTN3A2, TUBGCP6, GNA14, SEC16B, H3-3A, UBR1, IL19, PTPN2, RAD50, MRPS35, CACNB2, SYDE1, CYP24A1, DDX20, DAPK1, DCTN1, PDPN, RCAN2, CTBS, KCNA6, SGPP1, PELP1, IFNLR1, ADH4, CDKN1B, DNM3, SCN9A, SEMA3E, ALB, SLC29A3, KDM3B, DNAAF3, XRN2, THOC5, SLC1A1, CDC25C, RNF20, CHSY3, WNT7B, TET1, CUBN, CD9, SPEN, DNAI1, SERPINE1, HTR2B, GSK3A, IARS1, CCT7, THBS1, CCND1, PGK1, PKDCC, MCOLN1, ESR1, AQP9, TGFBR1, ALOX5AP, CTNNA3, ADNP, SYTL3, TFAP4, ATRX, LRTOMT, CDK5RAP1, CHMP4C, TBPL1, MYO1B, SPINK1, CDKAL1, TTK, PER1, TRIOBP, RPS6KB2, FOLR1, ETFBKMT, PHF2, POPDC1, GRIN3A, LMOD3, IMPA1, H2AC17, MMP19, NFKBIA, CCNL1, DEFB112, TLR3, TNFSF9, PIK3C3, GSC, AHI1, RBCK1, RLBP1, BMP1, SBNO2, PID1, HDAC10, SEMA4B, NAA50, PHB2, MYOCD, PMP22, SEMG2, MED23, IFNGR1, TRAF2, EPYC, BMPR1A, RPL5, GREM1, DOK2, PNKP, CCL27, UCN2, DCHS1, OR5M9, AWAT2, MTAP, AACS, LHX1, NCAN, NUDT7, SLC25A25, LIMS3, SIAH3, CASQ1, PCSK9, WAS, AUH, ADCY7, SLC25A5, EDNRB, AXIN1, GSK3B, PLK4, MC5R, RPL36, GNG12, PHLDB1, FLNC, ITIH1, ITGB3, BARX1, ADA, TERF1, TNNI1, SKP2, SNCA, H4C8, MGST2, DGCR8, ENDOG, HMGCS2, MFNG, ZFPM2, HAUS8, KRTAP4-1, TNFRSF21, RERE, NDUFV1, SLC30A4, AP3D1, LARP6, EVL, MAPK6, PITX2, SOS1, ALAS2, SPARC, IFT81, DACT1, KLF11, PPARGC1A, IL17D, SMAD3, RARS1, NLRC4, CXCL10, MBD3L5, EGLN2, SERPINA10, RAB21, B4GALT6, BBS2, AMFR, STAT5A, CYBB, PYGB, PTEN, UBE2C, SLC36A1, SRC, ZNF354B, PSMA1, HSP90AB1, AP2A1, ELOB, TACR1, TRIM28, SCP2, ATG2B, MAPKAPK2, EHMT1, ZP4, FCER1A, SLC11A1, ASNS, DLK1, MLST8, RNF138, HOXA3, TESK2, PLCB4, CYP2C18, PTGS2, NLE1, CEND1, ITPKC, SDCCAG8, CDC37L1, GPRC5B, CAMK4, IL1RAPL1, U2AF1, ARFGEF1, E2F4, E2F8, RABL2B, CPLX2, BCAR1, RFX3, MFN2, KRT14, SRD5A3, BIN3, FGF22, HSPA8, PTPN11, LAT, MRPL51, LHFPL5, RPL7, RPL8, ARL2BP, FCN1, MMP2, BMAL1, WFS1, GAS6, AURKB, MCAT, SH3BP4, CD34, PSMD6, SMAD7, WIPI2, TRAF6, PALS1, COX7B2, KMT2A, HAND1, PRKN, COL6A2, PML, DTL, SMC6, ALDH18A1, RPS16, IL12RB1, OTC, NTRK2, WNT9A, RBM26, P3H4, DRD2, GBP1, GLUL, FHOD3, RAD51AP1, ZDHHC12, HCRTR2, MECOM, PLXNA3, MATK, IL2, SLC22A5, TRIB1, PKHD1, GCH1, PSIP1, CASC3, JAK2, GNAQ, NR1H2, NUP188, EGR1, RASL10A, SULF2, TRIM27, PKP4, BHLHE40, RPS19, UBB, CSF1, GALE, TRIM5, PLCG1, STX4, GINS1, TMED10, MAGOH, RAD51C, NT5E, ADRM1, HAVCR2, PTAFR, UBA5, BLOC1S4, MRGBP, DENND4C, ADCY3, UNC13D, PIK3CA, IL26, KIF23, ING4, CD3E, GREM2, GRIA3, CDHR1, COMMD1, ITGA5, GNB3, CAPNS1, CTNS, PJA1, SRSF5, DNPEP, PDE2A, GAS2, KIT, SELENOS, HAMP, ST6GALNAC1, TCF7L2, BNIP3, DVL1, PIGK, NDEL1, DDX23, RPH3A, FGFR2, NRARP, UBE2N, PTK2B, NPY, PSMB1, NR2C1, NECTIN2, NSUN2, KCNC3, PPP3CA, SRPX2, SPON1, CD36, XPC, CHSY1, ARHGEF6, PIK3R2, EDN1, DPP8, CNOT9, NEUROD1, PPFIA2, ARRB2, CHAC1, TNFRSF9, GANC, RNF139, APOC1, SYNE3, RBX1, B4GALT3, RHO, SIPA1L1, TOMM7, SGCE, RGL2, F2RL1, ERN1, NOS2, CCL1, AGK, TUBB8, DSCC1, SMO, ABCA1, AP1S1, GABRG2, RAPGEF1, GABARAP, MMP7, BCHE, GAD2, SGK1, SMARCC2, NUP88, BAD, KCND2, MAP3K1, YEATS2, WWP2, NR4A3, CCR3, GCK, ADAMTS1, AKT1S1, IL6, GABRA2, HAP1, PSMC1, CYB5R1, TMOD4, CASQ2, PRKCQ, MRPL38, BIRC7, ARHGEF38, LYN, NRIP1, NEXN, CD27, EVX1, SMN1, PSMD8, GRIN2A, SLC5A8, PEA15, FUT5, TEAD3, RPS27, MNS1, H2AC18, DDR2, RRP1B, SARDH, ACTG1, ACTA1, ADGRL1, SRSF2, ISL1, ISLR2, OR8H3, TNFSF14, SLC1A2, IFNAR2, HDAC1, PPP1R16B, PAQR6, BMP10, HRAS, WNT7A, NSL1, H4C1, NOS1, ARHGEF5, ELAVL1, ROR2, SEMA6A, SIAH1, FGFR3, LBR, PPP2R5B, DEFB119, MUC3B, ACTR2, ALOX12, NOTCH2, PROK2, RHBDF1, BAK1, NCBP1, GSTO1, TWSG1, CCT4, POLR3G, ADD2, COLQ, CDK1, ETFB, PTGER3, NR4A2, GPR27, COPZ2, BACH1, BUB3, HLA-DRA, DRAXIN, BDH2, CD59, NTN4, LIMD1, NKX3-2, NABP1, INO80, ADAMTS16, IRAK1, SOX6, EGFR, VPS33B, COPA, TBL1XR1, WNT16, USP17L2, MEF2C, ATP6V1G3, SNTG1, RAB11FIP3, INPP5K, PSMA6, AMIGO1, STARD13, SLC10A3, CELF1, ACVR2A, NANP, TRPA1, SOX7, SNAP47, PRKACA, H3C3, CAMK2D, TSKS, ISL2, F13A1, FAAH, NPVF, TRH, BMP7, GPS2, FN1, RHOB, KRT4, APOC2, MAN2B1, CLU, SCN5A, EDN2, EFNA2, PRKDC, PANK1, ZDHHC8, OGT, RPS6KB1, SPTAN1, FLT4, HBA1, TRIM15, USP43, TBC1D2, VAMP5, C3, LMNA, MCM5, MYH10, CNOT2, CACNA1B, BOK, CYP17A1, ACSL5, MAFB, POU5F1, TSHB, AMOT, SIX3, RXRA, PDE10A, TNFRSF13B, PGLYRP2, EREG, COX6A2, IL1B, UNC119B, IL10, AZU1, TERB2, ACAD8, H4C16, STAG2, PDHX, CDC42, AP1M1, HMGA2, NOD2, NR1H4, ACADL, FBXO31, USP13, TRIM16, GFRA2, TYMS, HDAC7, FLCN, LAMTOR2, KLHL22, GPR139, DECR2, MBP, MTNR1B, APOOL, PIGV, BRD7, CALM3, HOXA1, SLC7A7, HTR2C, GCNT3, H2AC12, TSC22D3, MARCO, CA2, AKAP6, OR2A12, CALM1, SHH, MIP, KMO, NFATC3, ENO1, INSL3, FGF20, RAN, INPP5B, SRSF4, TAF1L, DUSP19, RYR1, HAAO, OGG1, PARM1, GPC1, HCRT, LEMD2, NBAS, GTF2A1L, BATF, VEGFC, GFM1, OVOL1, DMRT1, ID4, TRMT10C, CHRNG, PIK3R6, NF1, NFAM1, PDE6G, NPS, PAK2, IL9, HHLA2, VPS36, CNR2, HADHB, SREBF1, BMP8B, NUFIP1, SIGMAR1, CUL1, HNRNPH2, LRRC8B, ARFGAP2, AQP11, MICB, TP73, DOCK4, GRPEL2, NAXE, CD164, ADIPOQ, FAM131B, CACFD1, BRPF1, PDPK1, TSNAX, TMEM190, MSH2, PTPN18, CCR7, PARVA, CR1, SDC2, PRG3, GTF2H3, DUSP1, OR8D1, CRIPTO, SLC25A21, KCNQ2, SNX9, NUDT16, CHP2, LSM4, LACRT, H4C2, SCIN, PEX16, MADCAM1, APOA5, MYC, ACVR1, DHRS4, GLA, PDXP, FANCI, ROCK1, FGFBP1, ADAM9, UCN, WNT5A, TOP2B, CPT2, ILK, CEMIP, RPA2, ETFA, SDF2L1, CDH17, RNF222, CD74, ATP1B1, SLC34A2, MSX1, TCHP, ABHD4, GPR149, GNAS, CD38, ATP6V0A2, SMUG1, WRNIP1, MRPL3, NEK10, CBLC, TONSL, NFE2L2, UBQLN1, DUOX2, SIK3, CD226, OSR2, RAPGEF2, UGCG, GJA1, POLR1G, NFIB, PAIP2, SCN1B, CHKA, RNF19B, SLC26A1, CDKN2C, PSMB6, CD3D, NPY2R, UPF3B, NOTCH4, PARD3, DNAH12, ACSL3, MAP4K5, CCL2, RNF216, SLC9A1, TAMM41, JAM3, FGFR1OP2, NDUFA8, ANKRD17, PRKCZ, ENTPD2, ZFYVE9, TACC2, NDUFB4, EZH2, PGM2, MYCN, INPP4A, MGMT, SLC12A4, BAX, IFT80, YWHAB, GFRAL, PPARA, OR9Q2, SPTBN2, H4C13, C1orf210, MTMR2, MYF5, ADGRA3, APOL1, MAJIN, BATF3, SMARCE1, IRS1, DAB1, ROCK2, GDPGP1, NCOA2, RHOA, PER2, G6PC1, CLCN3, CCR2, ASCL2, DLD, TBL2, RAB23, ERBB2, HUS1B, METTL1, CAMSAP3, PLXNB1, RAC1, ZYG11B, STRN4, PPP1R10, CDY1B, PLCD4, SMARCC1, GSTM5, TWF1, ARHGAP33, MBTPS1, SLC17A3, KLF10, ERCC2, INVS, CRPPA, CD6, TNFRSF10B, FZD5, NCAM1, ENTPD3, RNF180, KIF15, BECN1, AP1S2, ATP1A2, FZD1, TRAPPC9
Column: pone.0200003.s006.txt--Unnamed_93

Paper: PMC6049916 (part 33 of 145)
